Paper: PMC7043915
Source: Rummagene, which extracts columns of genes from supplementary tables. Genes are given as human symbols even where the study used another organism, and not in the table's order.

Column: aax5751_Tables_S11_to_S16.xlsx-Table_S11-Gene_symbol
Caption: Table S11
Genes (143): VWA2 IPCEF1 YPEL2 STAB2 NT5DC3 PDXK BMP6 CALM3 SYT8 IRX6 IPPK TH CRACR2A GRIK5 GABRG2 GUCY2F TNNI2 PTPRG PALB2 LAMB4 DACT3 ASPH LRRC3 PRDM2 TANC1 RAB3GAP2 ARRDC4 PPP2R2B PASK PDE1C BICDL1 PLBD2 UBE3C TRABD2B GNAI1 CARS1 ATG101 PRKCA AMZ1 PLAAT5 WLS KCNF1 NRCAM DGAT2 SRGAP3 NAP1L4 ITIH2 COLEC11 KCND3 NPFFR2 SFR1 SNED1 RSPO3 SLC24A4 GGH BRD7 ITPR2 WDR70 MORC1 LZTFL1 TRAPPC9 ADCY7 GNG8 SLC2A13 GREM2 PLA2G4D PRKD2 ATP8B4 DOCK8 EXOC4 OSR1 CNN3 UBFD1 GDNF CAPN2 LMX1B SH3BP4 NR3C1 CFAP57 CALN1 RPS7 EBNA1BP2 PDZRN3 UNC5B SLC47A1 PTGIR SERPINE3 PLEKHA5 EARS2 OTX2 RPLP2 PRLR AFAP1L2 BPNT2 FBLN1 DISP3 LDLR KIN TG TFAP2B SLC6A20 HEATR6 ANKS1A ZFAT PPM1H PCSK2 ITPR1 ANOS1 TRIO ADCY2 SYN3 VPS39 SDS STX18 GPATCH2L BICD2 LGALS12 CREB3L1 YIPF2 WDSUB1 SLC28A1 TRPM2 ABCC4 SLC8B1 PLA2G4F KRT80 CTIF DEDD2 EIPR1 CARM1 NDUFAB1 RRP1B GNA12 CGNL1 TSPEAR PLXNA4 SHLD1 ADRA1A TRIM26 PTK2 TIMM29 GNB5 UAP1

Column: aax5751_Tables_S11_to_S16.xlsx-Table_S14-Gene_symbol
Caption: Table S11
Genes (176): DPEP2 CDS2 MAP3K7 TP53BP1 ABR APOF R3HDM2 AKTIP NUP205 KIF24 SCAPER TCAF1 TMEM101 GPBP1 ARHGAP21 SMAP1 BAP1 RRM1 PAN2 DENND1A SLC39A5 SMG6 STOX1 MIGA2 TRDN CNPY2 ZFR HNRNPD NEB TMEM127 NPY SRR GBP5 SMARCC2 RCC1L PRRC2C MAPRE1 HDAC5 ZSCAN29 STAT6 ZHX2 ARID3B PTPA NT5DC1 FAM181A DDX50 LRRC8E EVI5L TBC1D1 SPRYD4 SETD9 PSMD3 XRCC5 EBF2 IL23A BMPER OTUB1 NXPE3 ACMSD CTDP1 DDX41 B3GAT2 ZCCHC2 RAD17 CAB39 BAZ1B SF3A3 SNRNP200 DHFR DNMT3B DNAH1 ATP6V1F CS AKAP7 HMGN2 FHL3 COG5 CRTC1 SLC12A4 SPIDR STARD7 UBAP1 NABP2 ORMDL3 GAPT RAPGEF2 RPL17-C18orf32 PTPN13 RBL2 TCF7L2 CIAO1 CYP4F22 TSR1 SCUBE2 TAF9 SIRT1 SDCBP SEC24D STEAP4 HERC4 SHMT2 RGS7 ZNF236 MTMR12 ATP6V1E1 USP34 PHF7 WDR33 STAT2 NAA40 G6PC3 CEBPD TUBGCP4 CNPY4 COMP SERINC1 TENT5B TAF6 DMXL2 FLNC RNF216 CCNYL1 ANKRD52 NAA25 COXFA4L2 GBE1 SEMA3G CTNNA2 DYNC1H1 PTK7 ILF3 MIP LSM12 COX8A RHCG USP14 DDX28 ALKBH5 NFATC3 NPAS2 CLDN5 MACROD1 THOC1 ARMC12 GBP1 NRIP3 STAC3 MIER3 LRP1 ITPR1 PRKDC SPATC1L CFAP263 PDLIM7 PMPCA ACVR1 ELOVL2 TNFSF15 ANTXRL TIMELESS PAIP2B HNRNPA3 EDC3 GSDMA CLK3 CRAT PTPRU AP4M1 BAZ1A ASB2 TSPYL4 QTRT1 MYO15A NAGS COQ10A CASTOR2
